Paper: PMC5733014
Source: Rummagene, which extracts columns of genes from supplementary tables. Genes are given as human symbols even where the study used another organism, and not in the table's order.

Column: fnagi-09-00413.nxml--Gene
Caption: analyses (with findings with p < 10−4) we prepared two Venn diagrams (Supplementary Figures **2**)  Overlap of associated probes (p < 10−4) identified from the paired and unpaired EWAS analysesETAA1ANXA6DIO3OSTMEM132DZBTB46SORBS1
Genes (5): TMEM132D, ANXA6, SORBS1, ZBTB46, ETAA1
